Paper: PMC10590345
Gene lists read by software from the paper's tables and supplementary files (Rummagene). Names were converted to human gene symbols, whatever the organism studied; row order is not kept.

Column: 40291_2023_670_MOESM1_ESM.docx-0-Gene
Caption: Supplementary file1 (DOCX 167 kb)
Genes (10): BLM, BRCA2, CEBPA, DDX41, FLT3, MET, NPM1, PDGFRB, TERT, TP53
